Paper: PMC9407741
Gene lists read by software from the paper's tables and supplementary files (Rummagene). Names were converted to human gene symbols, whatever the organism studied; row order is not kept.

Column: ijerph-19-10126.nxml--Factors
Caption: Z=L+In+1=L+In≠L+In−1≠L+I was satisfied, and finally the accessibility matrix Z was obtained, as shown in **Table 4**  Accessibility matrixC1C2C3C4C5C6C7C8C9C10C11C12C13C14C15C16C17C18
Genes (11): PLAC8, BBS9, SUPT20H, C12orf57, C7, C3, C6, C4A, C9, C2, C5
